Paper: PMC7999156
Gene lists read by software from the paper's tables and supplementary files (Rummagene). Names were converted to human gene symbols, whatever the organism studied; row order is not kept.

Column: ijms-22-02873.nxml--Gene_Symbol
Caption: 0.181, respectively. Nevertheless, only 11 statistically significant hits with p < 0.05 were identified (**Table 1**)  Proteomic analysis. Statistically significant hits (p < 0.05) with a ratio hEVs/nEVs > 1.5 or <0.6CFL1TECPLS3MSNCARD10CAPN2HSPA5CCT8CXCL1TNFAIP6IL8 (CXCL8)
Genes (10): CAPN2, CARD10, CCT8, CFL1, CXCL1, HSPA5, MSN, PLS3, TEC, TNFAIP6
